Paper: PMC5063395
Source: Rummagene, which extracts columns of genes from supplementary tables. Genes are given as human symbols even where the study used another organism, and not in the table's order.

Column: supp_3.6.e289_Table_e-1.docx-0-Marker
Caption: Data Supplement
Genes (18): CCR4, CCR6, CD14, CD19, CD4, CD52, CD8A, CLEC4C, CXCR3, IL23A, IL3RA, IL6, IL7R, KIT, NCAM1, NCR1, PTGDR2, THBD
